Paper: PMC4822033
Gene lists read by software from the paper's tables and supplementary files (Rummagene). Names were converted to human gene symbols, whatever the organism studied; row order is not kept.

Column: ncomms11111.nxml--Gene
Caption: gains of ERBB2, CCND2, TERT and CCNE1 that were absent from the pre-treatment samples (**Table 3**)  Focal copy number driver mutations specific to post-chemotherapy tumours of responders and/or bottleneckersERBB2CCND2MUTYHTERTCCNE1
Genes (5): CCND2, CCNE1, ERBB2, MUTYH, TERT
